Source: Rummagene, which extracts columns of genes from supplementary tables. Genes are given as human symbols even where the study used another organism, and not in the table's order.

Genes (1224): A2M ABL1 ABL2 ACAN ACE2 ACP1 ACP5 ACVR1B ACVRL1 ACY1 ADAM12 ADAM9 ADAMTS1 ADAMTS13 ADAMTS15 ADAMTS4 ADAMTS5 ADCYAP1 ADGRE2 ADGRG5 ADIPOQ ADM ADSL AFM AFP AGER AGR2 AGRP AGT AHSG AIF1 AIMP1 AIP AK1 AKR1A1 AKR7A2 AKT2 ALB ALCAM ALDOA ALPL AMH AMIGO2 AMN ANG ANGPT1 ANGPT2 ANGPT4 ANGPTL3 ANGPTL4 ANK2 ANP32B ANXA1 ANXA2 ANXA5 ANXA6 APCS APOA1 APOB APOD APOE APOL1 APOM APP AREG ARG1 ARID3A ARPP19 ARSA ARSB ARTN ASAH2 ASGR1 ATP5F1B ATP5PO AURKA AURKB AZU1 B2M BAD BCAM BCAN BCAR3 BCL2 BCL2A1 BCL2L1 BCL2L2 BCL6 BDNF BGLAP BGN BID BIRC3 BIRC5 BIRC7 BMP1 BMP10 BMP6 BMP7 BMPER BMPR1A BMPR2 BMX BOC BPI BRF1 BSG BST1 BTC BTK C1QBP C1R C1S C2 C3 C5 C6 C7 C9 CA1 CA10 CA13 CA2 CA3 CA4 CA6 CA7 CA9 CADM1 CADM3 CALR CAMK1 CAMK1D CAMK2A CAMK2B CAMK2D CAMKK1 CAPG CASP10 CASP2 CASP3 CAST CAT CBX5 CCDC80 CCL1 CCL11 CCL13 CCL14 CCL15 CCL16 CCL17 CCL18 CCL19 CCL2 CCL20 CCL21 CCL22 CCL23 CCL24 CCL25 CCL26 CCL27 CCL28 CCL3 CCL3L1 CCL4L1 CCL5 CCL7 CCL8 CCN2 CCN4 CCN6 CCNB1 CD109 CD163 CD177 CD200 CD200R1 CD207 CD209 CD22 CD226 CD244 CD27 CD274 CD300C CD33 CD36 CD38 CD4 CD40LG CD47 CD48 CD55 CD59 CD5L CD63 CD70 CD80 CD83 CD84 CD86 CD93 CDC37 CDC42BPB CDH1 CDH12 CDH15 CDH2 CDH3 CDH5 CDH6 CDKN1B CDNF CDON CEBPB CFB CFC1 CFD CFH CFHR5 CFI CFL1 CFP CHEK1 CHEK2 CHGA CHI3L1 CHIT1 CHKB CHL1 CHRDL1 CHST15 CHST2 CHST6 CKAP2 CKB CKM CLC CLEC11A CLEC1B CLEC4M CLEC7A CLIC1 CLU CMA1 CMPK1 CNDP1 CNDP2 CNTF CNTFR CNTN1 CNTN2 CNTN4 CNTN5 COL18A1 COL23A1 COL8A1 COLEC11 COLEC12 COMMD7 COTL1 CPB2 CPE CPNE1 CRELD1 CRIPTO CRISP3 CRK CRLF2 CRP CRTAM CRYZL1 CSF1 CSF1R CSF2 CSF3 CSF3R CSK CSNK2A1 CSRP3 CST1 CST2 CST3 CST4 CST5 CST6 CST7 CTF1 CTLA4 CTSA CTSB CTSC CTSD CTSE CTSF CTSG CTSH CTSS CTSV CTSZ CX3CL1 CXCL1 CXCL10 CXCL11 CXCL12 CXCL13 CXCL16 CXCL5 CXCL6 CXCL8 CXCL9 CYCS CYP3A4 DAPK2 DBNL DCN DCTN2 DCTPP1 DDC DDR1 DDR2 DDX19B DHH DIABLO DKK1 DKK3 DKK4 DKKL1 DLL1 DLL4 DNAJB1 DNAJC19 DPP7 DPT DSC2 DSC3 DSCAM DSG1 DSG2 DUSP3 DYNLL1 DYNLRB1 DYRK3 ECE1 ECM1 EDA EDA2R EDAR EEF1B2 EFEMP1 EFNA2 EFNA3 EFNA4 EFNA5 EFNB1 EFNB2 EFNB3 EGF EGFR EHMT2 EIF4A3 EIF4EBP2 EIF4G2 EIF4H EIF5 EIF5A ELANE ENG ENO1 ENO2 ENPP7 ENTPD1 ENTPD3 ENTPD5 EPB41 EPHA1 EPHA10 EPHA2 EPHA3 EPHA5 EPHB2 EPHB4 EPHB6 EPO EPOR EPS15L1 ERAP1 ERBB2 ERBB3 ERBB4 EREG ERP29 ESAM ESD ESM1 ESR1 ETHE1 F10 F11 F2 F3 F5 F7 F9 FABP1 FABP3 FABP5 FAM107A FAM107B FAM3B FAM3D FAP FAS FASLG FCAR FCER2 FCGR1A FCGR2A FCGR2B FCGR3B FCN1 FCN2 FCN3 FCRL3 FER FETUB FGF1 FGF10 FGF12 FGF16 FGF17 FGF18 FGF19 FGF2 FGF20 FGF23 FGF4 FGF5 FGF6 FGF7 FGF8 FGF9 FGFR1 FGFR2 FGFR3 FGFR4 FGG FGR FLRT1 FLRT2 FLRT3 FLT3 FLT3LG FLT4 FN1 FOLH1 FRZB FST FSTL1 FSTL3 FTCD FUT3 FUT5 FYN GAPDH GAS1 GCG GCKR GDF11 GDF15 GDF2 GDF5 GDF9 GDI2 GDNF GFAP GFRA1 GFRA2 GFRA3 GH1 GHR GHRL GNLY GNS GOT1 GP1BA GP6 GPC2 GPC3 GPC5 GPC6 GPD1 GPI GPNMB GPT GRAP2 GRB2 GREM1 GRK2 GRN GRP GSN GSTA3 GSTP1 GZMA GZMB GZMH H1-2 H2AC25 H2AZ1 H2BC21 H3C1 HAAO HAMP HAPLN1 HAT1 HAVCR2 HBEGF HCK HDAC8 HDGFL2 HEMK2 HGF HGFAC HHLA2 HIBADH HIF1A HINT1 HIPK3 HJV HK1 HK2 HMGB1 HMGCR HMGN1 HMOX2 HNRNPA2B1 HNRNPAB HNRNPK HP HPGD HPX HRG HS6ST1 HSD17B1 HSD17B10 HSP90AB1 HSPA1A HSPA8 HSPB1 HSPD1 HTRA2 IBSP ICAM1 ICAM2 ICAM3 ICAM5 ICOS ICOSLG IDE IDS IDUA IFNA10 IFNA2 IFNA7 IFNAR1 IFNB1 IFNG IFNGR1 IFNGR2 IFNL1 IFNL2 IGF1 IGF1R IGF2R IGFBP1 IGFBP2 IGFBP3 IGFBP4 IGFBP5 IGFBP6 IGFBP7 IL10 IL10RA IL10RB IL11 IL12RB1 IL12RB2 IL13 IL13RA1 IL15RA IL16 IL17A IL17B IL17D IL17F IL17RA IL17RB IL17RC IL17RD IL18BP IL18R1 IL18RAP IL19 IL1A IL1B IL1R1 IL1R2 IL1RAP IL1RAPL2 IL1RN IL2 IL20 IL20RA IL22 IL22RA1 IL22RA2 IL23R IL24 IL25 IL27RA IL2RA IL2RG IL3 IL33R IL34 IL36A IL36B IL36R IL37 IL3RA IL4 IL4R IL5 IL5RA IL6 IL6R IL6ST IL7 IL7R IL9 IMPDH1 IMPDH2 ING1 INHBA INS INSR IRF1 ISG15 ISLR2 ITIH4 JAG1 JAG2 JAK2 JAM2 JAM3 JAML JUN KAT6A KDR KEAP1 KIF23 KIR2DL4 KIR3DL2 KIR3DS1 KIRREL3 KIT KLK11 KLK12 KLK13 KLK14 KLK3 KLK4 KLK5 KLK6 KLK7 KLK8 KLKB1 KLRF1 KLRK1 KNG1 KPNA2 KPNB1 KRAS KREMEN2 KRT18 KYNU L1CAM LAG3 LAYN LBP LCK LCMT1 LCN2 LCORL LDHB LDLR LEP LEPR LGALS2 LGALS3 LGALS3BP LGALS4 LGALS7 LGALS8 LGALS9 LGMN LIFR LILRB1 LILRB2 LIN7B LMAN2 LMNB1 LPO LRIG3 LRP1 LRP1B LRP8 LRPAP1 LRRK2 LRRTM1 LRRTM3 LSAMP LTA LTA4H LTBP4 LTBR LTF LUM LY86 LY9 LYN LYPD3 LYVE1 LYZ MAP2K1 MAP2K2 MAP2K3 MAP2K4 MAPK1 MAPK11 MAPK12 MAPK13 MAPK14 MAPK3 MAPK8 MAPK9 MAPKAPK2 MAPKAPK3 MAPKAPK5 MAPT MASP1 MATK MATN2 MATN3 MB MBD4 MBL2 MCL1 MDH1 MDK MDM2 MED1 MEPE MET METAP1 METAP2 MFGE8 MFRP MIA MICA MICB MIF MMEL1 MMP1 MMP10 MMP12 MMP13 MMP14 MMP16 MMP17 MMP2 MMP3 MMP7 MMP8 MMP9 MPL MPO MRC1 MRC2 MSLN MSN MSR1 MST1 MST1R MSTN MUC1 MYBPC1 MYC NAAA NACA NAGK NAMPT NANOG NAPA NBL1 NCAM1 NCK1 NCR1 NCR2 NCR3 NEGR1 NGF NID1 NID2 NLGN4X NME1 NME2 NMT1 NOG NOTCH1 NOTCH2 NOTCH3 NPPA NPPB NR1D1 NR3C1 NRCAM NRG1 NRG4 NRP1 NRXN1 NRXN3 NSFL1C NTF3 NTF4 NTN1 NTN4 NTRK1 NTRK2 NTRK3 NUDCD3 NXPH1 OAS1 OCIAD1 OLFM4 OLR1 OMD OPCML OSM P4HB PA2G4 PAFAH1B2 PAK3 PAK5 PAK6 PAPPA PARK7 PCNA PCSK7 PCSK9 PDCD1LG2 PDE11A PDE1A PDE2A PDE3A PDE4D PDE5A PDE7A PDE9A PDGFA PDGFB PDGFC PDGFRA PDGFRB PDIA3 PDK1 PDPK1 PDXK PDXP PEBP1 PECAM1 PES1 PEX5 PF4 PFDN5 PGAM1 PGD PGF PGK1 PGLYRP1 PGM1 PI3 PIANP PIAS4 PIGR PIK3CG PIM1 PKM PLA2G10 PLA2G1B PLA2G2A PLA2G2E PLA2G5 PLA2G7 PLAT PLAU PLAUR PLCG1 PLG PLK1 PLXNB2 PLXNC1 POMC PON1 POR POSTN PPA1 PPBP PPIA PPIB PPID PPIE PPIF PPP3R1 PPY PRDX1 PRDX5 PRDX6 PRKACA PRKCA PRKCB PRKCD PRKCG PRKCI PRKCQ PRKCZ PRL PRLR PROC PROK1 PROS1 PRSS1 PRSS2 PRSS22 PRSS27 PRSS3 PRTN3 PSMA1 PSMA2 PSMA6 PSMD7 PSME1 PSME3 PSPN PTEN PTGS2 PTH PTHLH PTK2 PTK6 PTN PTPN1 PTPN11 PTPN2 PTPN6 PYY RAC1 RAC3 RAD51 RAN RARRES2 RASA1 RB1 RBM39 RBP4 REG1A REG4 RELT REN RET RETN RGMA RGMB RNASEH1 RNF43 ROBO2 ROBO3 ROR1 RPS27A RPS3 RPS3A RPS6KA3 RPS6KA5 RPS7 RPSA RSPO2 RSPO3 RSPO4 RTN4 RTN4R RXFP1 S100A12 S100A4 S100A6 S100A7 S100A9 SAA1 SBDS SCARB2 SCARF1 SCARF2 SCGB2A1 SCT SECTM1 SELE SELL SELP SEMA3A SEMA3E SEMA5A SEMA6A SEMA6B SERPINA1 SERPINA10 SERPINA3 SERPINA4 SERPINA5 SERPINA6 SERPINA7 SERPINC1 SERPIND1 SERPINE1 SERPINE2 SERPINF1 SERPINF2 SERPING1 SET SEZ6L2 SFN SFRP1 SFTPD SGTA SH2D1A SHBG SHC1 SHH SIGLEC1 SIGLEC14 SIGLEC6 SIGLEC7 SIGLEC9 SIRPA SIRT2 SKP1 SLAMF6 SLAMF7 SLC25A18 SLITRK1 SLITRK5 SLPI SMAD2 SMAD3 SMOC1 SMPDL3A SNAP25 SNCA SNRPF SNX4 SOD1 SOD2 SOD3 SORCS2 SOST SPARC SPARCL1 SPHK1 SPHK2 SPINT1 SPINT2 SPOCK1 SPOCK2 SPON1 SPP1 SPTAN1 SRC SSRP1 SST STAB2 STAT1 STAT3 STAT6 STC1 STIP1 STK16 STK17B STUB1 STX1A SUMO3 SYNCRIP TACSTD2 TAGLN2 TBK1 TBP TEC TEK TF TFF1 TFF2 TFF3 TFPI TG TGFB1 TGFB2 TGFB3 TGFBI TGFBR2 TGFBR3 TGM3 THBS1 THBS2 THBS4 THPO TIE1 TIMP1 TIMP2 TIMP3 TK1 TKT TLR2 TLR4 TMPRSS15 TNC TNF TNFAIP6 TNFRSF10A TNFRSF10B TNFRSF10D TNFRSF11A TNFRSF11B TNFRSF12A TNFRSF13B TNFRSF13C TNFRSF14 TNFRSF17 TNFRSF18 TNFRSF19 TNFRSF1A TNFRSF1B TNFRSF21 TNFRSF25 TNFRSF4 TNFRSF6B TNFRSF8 TNFRSF9 TNFSF11 TNFSF12 TNFSF13B TNFSF14 TNFSF15 TNFSF18 TNFSF4 TNFSF8 TNFSF9 TNNI2 TNNI3 TNNT2 TOP1 TP53 TPI1 TPM1 TPM2 TPM4 TPO TPSB2 TPSG1 TPT1 TSLP TXNDC12 TYK2 TYMS TYRO3 UBB UBC UBE2G2 UBE2I UBE2L3 UBE2N UCHL1 UFC1 UFM1 ULBP1 ULBP2 ULBP3 UNC5C UNC5D USP25 VAV1 VCAM1 VEGFA VEGFC VEGFD VIP VSIR VTA1 VTN VWF WFIKKN1 WFIKKN2 WIF1 WNK3 WNT7A XCL1 XPNPEP1 XRCC6 YES1 YWHAB YWHAE YWHAQ YWHAZ ZAP70 ZNRF3
Column: 41598_2022_22116_MOESM1_ESM.xlsx-Suppl_Data_1-Unnamed_24
Caption: of the SOMAmers in earlier versions are contained in the newest one (Supplementary Fig. **1**)  Supplementary Information 1

Paper: PMC9561184
